Gene lists read by software from the paper's tables and supplementary files (Rummagene). Names were converted to human gene symbols, whatever the organism studied; row order is not kept.

Genes (5): GAPDH, NLRP3, SETD2, TIMP1, VEGFA
Column: MI2021-5534614.nxml--Target_gene

Paper: PMC7987448
